Paper: PMC9715697
Source: Rummagene, which extracts columns of genes from supplementary tables. Genes are given as human symbols even where the study used another organism, and not in the table's order.

Column: 41467_2022_Article_35101.nxml--Factor
Caption: transport vesicles can also be seen in patients with genetic variants in the ARFGEFs BIG**1**  ARF1/3 partners and factors of the M6P pathway associated with human developmental diseases including brain and/or skeletal defects (y = yes; - = not reported)ARF1ARF3BIG1BIG2COP-IyAP1AP3AP4TMEM251GNPTS1P
Genes (8): LYSET, ARF1, ARFGEF2, MBTPS1, JUN, REPIN1, ARFGEF1, ARF3
